Paper: PMC10162941 (part 1 of 2)
Source: Rummagene, which extracts columns of genes from supplementary tables. Genes are given as human symbols even where the study used another organism, and not in the table's order.

Column: 41388_2023_2662_MOESM14_ESM.xlsx-Cistrome_Luminal_spe_SE-Factor
Caption: that Luminal-specific SEs were significantly enriched in several TF binding sites (Fig. 4A, Table **S5**)  Table S5
Genes (30): AHR AR ASH2L BRD4 CEBPB CTCF EP300 ESR1 FOXA1 FOXA2 GATA3 GATA4 GATA6 GRHL2 HDAC2 HIF1A MAX NKX3-1 NR1H3 NR2F2 NR3C1 POLR2A PPARG RAD21 SIN3A SPI1 STAT3 SUMO2 TFAP2A TFAP2C

Column: 41388_2023_2662_MOESM14_ESM.xlsx-Cistrome_Basal_spe_SE-Factor
Caption: that Luminal-specific SEs were significantly enriched in several TF binding sites (Fig. 4A, Table **S5**)  Table S5
Genes (51): AR ATF3 BHLHE40 BRD4 CEBPB CREBBP DAXX E2F1 E2F7 EP300 FOS FOSL1 FOSL2 FOXM1 GATA2 GATA3 HOXB13 JUN JUNB JUND KMT2B MAX MED1 MEF2A MYC NFIC NR3C1 PBX3 POLR2A PRMT1 RELA RXRA SMAD3 SMAD4 SMC1A SP1 SPI1 SS18 STAT3 TAL1 TBXT TCF12 TCF7L2 TEAD1 TEAD4 TFAP2C TP53 TP63 TTF1 VDR YAP1

Column: 41388_2023_2662_MOESM12_ESM.xlsx-Table_S3-Unnamed_8
Caption: on 2887 consensus SEs present in at least 2 of our 24 samples (Table **S3**)  Table S3
Genes (2495): A4GALT AAK1 ABCA1 ABCA4 ABCB11 ABCC1 ABCC2 ABCC3 ABCC4 ABCG1 ABHD11 ABHD12 ABHD16B ABHD17C ABHD2 ABHD5 ABL1 ABLIM1 ABO ABR ABTB1 ABTB3 ACAA1 ACAP3 ACBD5 ACER2 ACKR3 ACOT7 ACOX3 ACSBG1 ACSF2 ACSL1 ACSL5 ACTBL2 ACTL7B ACTN1 ACTN4 ACTR3 ACTR3C ADA ADAM12 ADAM19 ADAM8 ADAM9 ADAT2 ADCK2 ADCY6 ADCY7 ADD1 ADGRA3 ADGRB2 ADGRF1 ADGRG1 ADGRG6 ADIPOR1 ADK ADM ADORA2A ADORA2B ADORA3 ADRA1D ADTRP AFAP1 AFAP1L2 AFF1 AGO2 AGR3 AGRN AGRP AHDC1 AHNAK AHNAK2 AHR AIG1 AIM2 AJUBA AKAP13 AKIRIN2 AKNA AKR1B1 AKR1C2 AKT1 ALCAM ALDH1L1 ALDH3A1 ALDH3B1 ALDH4A1 ALDOA ALKBH5 ALOX15B ALOX5AP ALPP AMIGO2 AMN1 AMOTL1 AMOTL2 AMZ1 ANGPTL2 ANKLE2 ANKRD10 ANKRD11 ANKRD33B ANKRD35 ANKRD44 ANKRD50 ANKRD55 ANO1 ANO6 ANP32A ANP32B ANPEP ANTXR2 ANXA1 ANXA11 ANXA2 ANXA2R ANXA3 AP1B1 AP1S3 AP2A2 AP2S1 APMAP APOBEC3A APOBEC3H APOL2 APOLD1 APOM APP AQP1 AQP7 ARAP1 ARAP3 ARF1 ARHGAP1 ARHGAP10 ARHGAP12 ARHGAP17 ARHGAP18 ARHGAP22 ARHGAP23 ARHGAP25 ARHGAP26 ARHGAP27 ARHGAP29 ARHGAP31 ARHGAP42 ARHGEF1 ARHGEF10L ARHGEF12 ARHGEF18 ARHGEF2 ARHGEF28 ARHGEF3 ARHGEF4 ARID1B ARID3A ARID4B ARID5B ARL14 ARL4C ARL6IP4 ARL6IP5 ARMC5 ARMC9 ARPC1B ARPC2 ARPC5L ARRDC2 ARSG ARSI ARTN ASAH2 ASAP1 ASAP2 ASB2 ASB7 ASCC2 ASF1B ASPH ASPRV1 ASPSCR1 ASS1 ATF1 ATF4 ATF7IP ATL2 ATOH8 ATP11B ATP1A1 ATP1B1 ATP2A2 ATP2B4 ATP5F1E ATP5PO ATP6V0C ATP8B1 ATP9A ATPSCKMT ATXN1 ATXN10 ATXN2 ATXN7 AXIN2 AXL AZIN1 B2M B3GALT4 B3GNT2 B3GNT3 B3GNT5 B4GALT1 B4GALT3 B4GALT5 B9D2 BAHD1 BAIAP2 BAK1 BAZ1A BAZ2A BBC3 BBX BCAR1 BCAR3 BCAS4 BCAT2 BCKDHB BCL10 BCL11A BCL11B BCL2L1 BCL3 BCL6 BCL7B BCL9L BCOR BDH1 BGN BHLHE40 BHLHE41 BICD2 BICRA BID BIN1 BIRC3 BLCAP BMAL1 BMERB1 BMI1 BNC1 BNC2 BORCS6 BRD2 BRD4 BRF2 BRI3 BST2 BTBD16 BTBD3 BTC BTG1 BZW1 BZW2 C10orf105 C10orf67 C11orf91 C17orf107 C1orf105 C1orf116 C1orf159 C1orf21 C20orf144 C2CD2 C3orf52 C6orf132 C7orf25 C8orf58 C9orf50 CA12 CA5A CAB39 CABLES1 CACNA1C CACNA1D CACNB1 CACNG4 CACYBP CALD1 CALM1 CALM2 CALML3 CAMK1G CAMK2N1 CAMKK1 CAPG CAPN1 CAPN2 CAPNS1 CAPRIN1 CAPRIN2 CAPZB CARD10 CARD11 CARHSP1 CASP10 CAST CASZ1 CAV2 CBLN1 CBLN3 CBR3 CBX4 CBX7 CCDC12 CCDC34 CCDC6 CCDC69 CCDC80 CCDC81 CCDC85C CCDC97 CCDC9B CCL17 CCL5 CCN5 CCND1 CCNE1 CCNG2 CCNT2 CCNY CD151 CD180 CD200 CD247 CD27 CD274 CD2AP CD44 CD47 CD5 CD55 CD58 CD63 CD68 CD82 CD83 CD9 CDC25B CDC42 CDC42EP2 CDC42EP3 CDC42EP4 CDC42SE1 CDC42SE2 CDC50B CDC5L CDCP1 CDH1 CDH13 CDHR2 CDIN1 CDK1 CDK12 CDK14 CDK17 CDK2AP1 CDK3 CDK5R1 CDK6 CDKAL1 CDKL1 CDKN1A CDKN2A CDKN2B CDKN2C CDR2 CDT1 CDV3 CEACAM6 CEBPA CEBPD CELF1 CELSR1 CELSR2 CEMIP CEMIP2 CEP128 CEP250 CERS2 CES4A CFAP126 CFAP418 CFAP45 CGN CHD3 CHD4 CHD9 CHKA CHML CHMP4B CHMP6 CHRDL2 CHRNB1 CHST15 CHST3 CHSY1 CIC CIMAP1B CISH CITED2 CLCN3 CLDN1 CLDN14 CLDN23 CLDN4 CLDN7 CLEC16A CLEC2D CLIC3 CLIC4 CLIP1 CLIP2 CLIP4 CLK1 CLK3 CLMP CLSTN1 CLTB CLXN CMIP CMTM3 CMTM7 CNOT11 CNOT12 CNOT6L COBLL1 COL17A1 COL1A1 COL4A1 COL4A2 COL5A1 COL6A1 COL6A2 COL6A3 COL7A1 COMMD7 COMT COPG1 COPS8 CORO1A CORO2A CORO6 COTL1 CP CPA1 CPEB2 CPEB4 CPNE5 CPT1A CRADD CRCP CREB1 CREB3L2 CREG2 CRIM1 CRIP2 CRISPLD2 CRK CRKL CRTC2 CRTC3 CRYAA CRYBB3 CRYBG2 CRYL1 CSF1 CSF1R CSF2 CSK CSNK1A1 CSNK1D CSNK1G2 CSRNP1 CTBP1 CTBP2 CTDSP1 CTDSP2 CTF1 CTNND1 CTPS1 CTSB CTSC CTSD CTSH CTSW CTSZ CTTN CUEDC1 CUL2 CUL9 CUTA CUX1 CXADR CXCL8 CXCR4 CXCR6 CXXC1 CXXC5 CYB561 CYB5A CYB5B CYB5R3 CYBC1 CYP24A1 CYP26B1 CYP27C1 CYP3A7 CYP4B1 CYREN CYRIA CYRIB CYSTM1 CYTH2 CYTH4 CYTIP DAAM1 DAB2 DAB2IP DAD1 DAG1 DAP DAPK1 DAPK2 DAZAP1 DBN1 DCAF5 DCBLD1 DCBLD2 DCTN4 DDAH1 DDB2 DDIT3 DDIT4 DDR1 DDX3X DDX47 DDX5 DDX59 DDX6 DEDD2 DEK DENND10 DENND2B DENND2D DENND4A DEPP1 DGKD DGKZ DHCR24 DHCR7 DHRS12 DHRS2 DIDO1 DIO2 DIP2B DKK1 DLC1 DLG1 DLG5 DLGAP4 DLX2 DMRT2 DNAH5 DNAJB1 DNAJB2 DNAJB6 DNAJB8 DNAJC5B DNAJC7 DOCK5 DOCK9 DOT1L DPEP2 DPF3 DPH6 DPP7 DPP9 DPRX DPYD DPYSL2 DPYSL3 DSE DSP DST DSTN DUSP10 DUSP16 DUSP22 DUSP4 DUSP5 DUSP6 DVL1 DYNC1H1 DYNLT4 DYRK1A DYRK2 E2F3 ECE1 ECHDC3 EDAR EDDM3A EDEM1 EDN1 EDN2 EED EEF1A1 EEF1E1 EEF2K EEIG1 EFCAB14 EFCAB5 EFEMP1 EFHD2 EFNA1 EFNA4 EFNA5 EFNB1 EFNB2 EGFR EGLN1 EGLN2 EGLN3 EGR3 EHD1 EHD4 EHF EIF1 EIF2AK3 EIF4ENIF1 EIF5A ELF1 ELF4 ELK3 ELK4 ELL ELN ELOVL1 ELOVL5 ELOVL6 EMC9 EME2 EMILIN1 EML3 EML4 EMP2 ENAH ENC1 ENO1 ENO3 ENTPD1 ENTPD7 EPAS1 EPB41L1 EPC1 EPHA2 EPHB3 EPPK1 EPS15 EPS8L2 EPS8L3 EPSTI1 ERF ERG ERGIC1 ERI1 ERMP1 ERN1 ERP27 ERRFI1 ESAM ESYT2 ETS1 ETS2 ETV3 ETV4 ETV6 EVA1A EVA1C EVC EVL EVX1 EXOSC7 EXT1 EYA2 EZR F11R F3 FAAP20 FABP5 FABP6 FADD FAM110A FAM110C FAM120AOS FAM131A FAM131C FAM169A FAM174B FAM20A FAM20B FAM20C FAM3B FAM3C FAM53B FAM78A FAM9C FAP FASLG FASN FASTK FAT1 FAT2 FAXDC2 FBLN1 FBLN2 FBRSL1 FBXL5 FBXO31 FBXO32 FBXO7 FCMR FCRLB FEM1B FEZF2 FGD3 FGFBP1 FGFR3 FGFRL1 FHL2 FHOD1 FHOD3 FILIP1L FIZ1 FJX1 FKBP1A FKBP2 FKBP5 FLI1 FLII FLNA FLNB FLRT2 FLVCR2 FMN1 FMNL2 FN1 FNBP1 FNDC3B FNIP2 FOSB FOSL2 FOXA1 FOXA2 FOXC1 FOXF2 FOXJ1 FOXK1 FOXN1 FOXN3 FOXO1 FOXO3 FOXP4 FOXQ1 FPR3 FRAT2 FRMD6 FRY FSCN1 FST FSTL1 FSTL3 FSTL4 FTH1 FTL FTO FURIN FUT8 FXYD2 FXYD3 FXYD4 FYB1 FYN FZD5 G6PC3 GABRE GABRP GADD45A GADD45B GALE GALM GALNT1 GALNT2 GAN GAP43 GAPDH GAREM1 GARNL3 GAS6 GASK1B GATA2 GATA3 GATA6 GATAD2A GBA1 GCLC GCNT2 GCNT4 GCOM1 GDA GDPD5 GEMIN7 GET4 GFOD1 GGTLC1 GIGYF1 GIT1 GIT2 GJB4 GJB6 GLIPR2 GLIS2 GLIS3 GLRX GMDS GMEB2 GMPS GNA13 GNAI2 GNAQ GNAS GNAT3 GNB1 GNE GNG12 GNPDA1 GNPTAB GOLPH3 GPBP1 GPBP1L1 GPC1 GPCPD1 GPD2 GPR132 GPR137 GPR15LG GPR160 GPR17 GPR37L1 GPR39 GPR4 GPR68 GPR78 GPR87 GPRC5A GPRC5C GPRIN2 GPX1 GRAMD1A GRAMD2A GRAMD2B GRB7 GREM1 GRHL1 GRHL2 GRHL3 GRIN2D GRK2 GRK5 GRN GSAP GSDMA GSDMB GSDME GSE1 GSG1 GSK3B GSN GSR GTF2IRD1 H2AC6 H2BC17 H2BC21 H3-3B H3C11 H4C11 H4C16 H4C2 H4C9 HADHB HAPSTR1 HAS2 HAS3 HASPIN HCAR3 HCFC1 HCK HDAC7 HDGF HEBP2 HEG1 HELZ HERC3 HES1 HEXIM2 HEY1 HIC1 HID1 HIF1A HINT3 HIPK2 HIVEP1 HIVEP2 HIVEP3 HK2 HLA-E HMGA2 HMGB1 HMOX1 HMOX2 HNF1B HNRNPA2B1 HNRNPA3 HNRNPH3 HNRNPL HNRNPLL HNRNPM HNRNPU HNRNPUL1 HNRNPUL2 HOMEZ HOOK2 HOOK3 HOXA1 HOXB1 HPCAL1 HRH1 HRH3 HS3ST1 HS6ST1 HSD17B2 HSF2BP HSP90AA1 HSPA1B HSPB8 HSPG2 HTR1D HTR7 HTRA1 ICOSLG ID1 ID2 ID3 ID4 IDI1 IER2 IER3 IER5 IER5L IFFO2 IFI44L IFIT2 IFITM3 IFNAR2 IFNGR1 IFNGR2 IFNK IFT20 IGF1R IGF2BP3 IGFBP3 IGFL1 IGFLR1 IGSF6 IKBKB IKZF2 IL10RA IL15RA IL16 IL17C IL18BP IL1A IL1R2 IL1RAP IL20RB IL2RA IL2RB IL32 IL37 IL40 IL4R IL6R IL7R ILRUN IMPA2 IMPDH1 INAVA INF2 ING1 INHBA INO80C INPP1 INPP4A INPP5D INPP5F INPPL1 INSC INSIG1 INSYN2B IQGAP1 IQSEC1 IRAG1 IRAK2 IRF2 IRF2BPL IRF6 IRGC IRS1 IRS2 IRX3 IRX5 ISG20 ITCH ITGA1 ITGA2 ITGA3 ITGA6 ITGAV ITGB1 ITGB3 ITGB4 ITGB5 ITGB6 ITGB7 ITGB8 ITM2C ITPKB ITPKC ITPRID2 ITPRIP ITPRIPL2 ITSN2 IVL IVNS1ABP JADE2 JAG1 JARID2 JCAD JDP2 JMJD1C JOSD1 JPH2 JUP KALRN KANK1 KANSL1 KAT2B KAZALD1 KCMF1 KCND2 KCNIP3 KCNJ15 KCNK1 KCNK5 KCNMA1 KCP KCTD1 KCTD10 KCTD11 KCTD4 KCTD7 KDM1A KDM2B KDM4B KDM5B KDM6B KEAP1 KIAA0040 KIAA0232 KIAA0513 KIAA1328 KIAA1671 KIAA2013 KIF13A KIF20B KIFC3 KIRREL1 KLC1 KLF10 KLF12 KLF13 KLF16 KLF2 KLF3 KLF4 KLF5 KLF6 KLF7 KLF9 KLHL21 KLHL6 KLRK1 KMT5B KNCN KRR1 KRT15 KRT17 KRT23 KRT31 KRT33A KRT5 KRT8 KRT80 KSR1 KTN1 KYNU L3HYPDH LAG3 LAMA3 LAMA4 LAMA5 LAMB1 LAMC1 LAMC2 LAMTOR1 LAMTOR4 LANCL2 LAPTM5 LARP4B LASP1 LATS2 LBH LBR LCOR LCP2 LDHAL6B LDHD LDLR LDLRAP1 LENG9 LEPROT LFNG LGALS3 LGALS8 LGR4 LHFPL2 LHX1 LIF LIMCH1 LIMD2 LIMK2 LIMS1 LIPC LIPE LIPG LIPH LMNA LMNB1 LMO4 LMOD3 LOXL2 LPAR1 LPAR6 LPCAT1 LPCAT4 LPIN2 LPP LPXN LRATD1 LRATD2 LRIG1 LRIG3 LRP1 LRP11 LRP5 LRRC10B LRRC25 LRRC32 LRRC41 LRRC8A LRRC8D LRRFIP1 LRRK1 LSM10 LSM4 LSP1 LTBP2 LTBP3 LTBP4 LURAP1L LY6D LY9 LYL1 LYN LYPD3 LYPD6B LYRM1 LYST LYZL1 LYZL2 LZTS2 MAB21L3 MACC1 MACF1 MACROH2A1 MAD1L1 MADD MAFF MAFG MAFK MAGEF1 MAL MAL2 MALL MAML3 MANF MAP1LC3A MAP2K3 MAP3K1 MAP3K11 MAP3K12 MAP3K13 MAP3K20 MAP3K5 MAP3K8 MAP3K9 MAP4K3 MAP4K4 MAP4K5 MAP7D1 MAPK13 MAPK6 MAPK8IP3 MAPKAP1 MAPKAPK2 MAPKBP1 MARCKS MARCKSL1 MARK2 MARK3 MARVELD1 MAST3 MAST4 MAT2A MATR3 MAX MB MB21D2 MBNL1 MBNL2 MBOAT1 MBOAT7 MBP MCAM MCC MCF2L MCFD2 MCHR1 MCL1 MCM3 MDGA1 MDM2 ME3 MECOM MED15 MED18 MED27 MED4 MEF2A MEF2D MEGF9 MEIS1 MEIS2 MET METRNL METTL23 METTL2B METTL4 MFAP2 MFSD12 MFSD2A MGAT1 MGAT3 MGAT4A MGRN1 MGST2 MIB2 MICA MICAL2 MICALL1 MICALL2 MIDEAS MIDN MINDY1 MISP MITF MKNK2 MLKL MLLT6 MLXIP MMD MMP13 MMP14 MMP20 MMP28 MMP7 MN1 MNT MOCS1 MORC3 MORN3 MOV10 MPEG1 MPG MPIG6B MPP7 MPRIP MPZL1 MPZL3 MRPL23 MRPL33 MRPS22 MSC MSI2 MSL2 MSN MST1R MSX2 MTA2 MTAP MTCL1 MTCL2 MTFP1 MTHFD1L MTHFD2 MTHFR MTMR11 MTSS1 MTURN MTUS1 MUC1 MUC2 MVB12B MX1 MXI1 MYADM MYC MYCBPAP MYCN MYEOV MYH14 MYH9 MYL11 MYL5 MYL6 MYLK MYO10 MYO16 MYO18A MYO1B MYO9B MYOF MYPN N4BP1 NAA50 NAB2 NABP1 NACC2 NADK NAGK NAGLU NAMPT NAP1L4 NAPRT NARS2 NAV1 NAV2 NBL1 NCF4 NCK1 NCK2 NCOA2 NCOA3 NCOA7 NCOR2 NCS1 NDFIP2 NDRG1 NDUFAF3 NDUFS6 NDUFV2 NECTIN1 NECTIN4 NEDD4 NEDD4L NEDD9 NEK6 NEK7 NES NEURL3 NF2 NFAM1 NFATC1 NFATC3 NFIA NFIB NFIC NFIL3 NFIX NFKB1 NFKB2 NFKBIA NFKBIZ NHERF1 NHSL3 NIBAN2 NINJ1 NINJ2 NIPAL1 NKD2 NLRC5 NLRP1 NMNAT2 NMT1 NNMT NOD1 NOL3 NOTCH1 NPAS2 NPBWR1 NPC1 NQO1 NR1D1 NR2F2 NR2F6 NR3C1 NR4A2 NRARP NRG1 NRIP1 NRP1 NRP2 NSD2 NSD3 NSG2 NSMCE2 NSUN2 NSUN6 NT5C NT5C2 NT5E NTM NTN4 NUAK1 NUAK2 NUDT18 NUP153 NUTF2 NXN NXT1 NYAP1 OAS1 OAZ1 ODAD1 OGDH OGFR OLR1 OMP OPRK1 OR2AT4 ORAI2 OSBPL3 OSBPL9 OSMR OSR1 OSTF1 OTUD1 OTUD7B OTULIN OTULINL OVOL1 OXR1 P2RY6 P4HA1 P4HA2 P4HB PABPC1 PACS1 PACSIN2 PADI3 PAG1 PAGR1 PAK4 PALLD PALM2AKAP2 PANX1 PAQR7 PARD3 PARL PARP14 PARP9 PARVA PAWR PAX7 PBX1 PBX4 PC PCBP1 PCDH1 PCDH7 PCDHGC5 PCF11 PCNX1 PDE10A PDE4B PDE4D PDE4DIP PDE6A PDE9A PDGFA PDGFB PDGFC PDIK1L PDLIM5 PDP1 PDXK PEBP1 PECAM1 PEF1 PEPD PER1 PERP PEX10 PEX14 PFKFB3 PFKL PFKP PFN2 PGAM1 PGF PGPEP1L PHACTR1 PHF12 PHF20 PHF23 PHGDH PHLDA1 PHLDA2 PHLDA3 PHLDB1 PHLDB2 PHLPP1 PHYH PHYHIP PHYKPL PI4KB PIDD1 PIEZO1 PIGU PIGV PIGZ PIK3CG PIK3R1 PIK3R2 PIK3R3 PIK3R5 PIM1 PIM3 PIP4K2A PIP5K1A PIP5K1C PIR PISD PITPNA PITPNC1 PITPNM1 PITPNM2 PITRM1 PITX1 PKNOX1 PKP2 PLA2G15 PLA2G2F PLA2G4B PLA2G4D PLAAT2 PLAU PLBD1 PLCD3 PLCG1 PLCG2 PLD1 PLEC PLEKHA7 PLEKHF1 PLEKHG1 PLEKHG3 PLEKHG6 PLEKHG7 PLEKHJ1 PLEKHN1 PLEKHO1 PLEKHO2 PLIN2 PLK2 PLOD2 PLP2 PLSCR1 PLXNA1 PLXNA2 PLXNB1 PLXNB2 PLXND1 PMAIP1 PMEPA1 PMVK PNKP PNMT PNPO PNRC1 PNRC2 PODXL POLD4 POLM POLR1D POLR2E POU1F1 POU2AF1 POU2F2 POU5F1B PPARD PPARG PPARGC1B PPCDC PPFIBP1 PPFIBP2 PPL PPM1F PPP1CB PPP1R10 PPP1R12B PPP1R13B PPP1R13L PPP1R14C PPP1R15A PPP1R15B PPP1R16B PPP1R18 PPP1R1B PPP1R35 PPP1R9B PPP2R5C PPP4R3A PPP6R1 PPRC1 PPTC7 PRAM1 PRCD PRDM1 PRDM2 PRDX5 PREP PREX1 PRICKLE1 PRICKLE2 PRKAG2 PRKCE PRKCH PRKCI PRKD2 PRND PROC PROSER2 PRP4K PRPF18 PRPF40B PRR14 PRR5 PRR5L PRR7 PRRC2B PRSS2 PRSS23 PRSS8 PRX PRXL2B PSCA PSD3 PSG9 PSKH2 PSMB8 PSMG1 PSPC1 PSTPIP1 PTAFR PTCH1 PTEN PTGER4 PTGES PTGES3 PTGFRN PTHLH PTK2 PTK2B PTK6 PTK7 PTMA PTP4A1 PTP4A2 PTPN12 PTPN13 PTPN14 PTPN2 PTPN3 PTPN6 PTPRC PTPRCAP PTPRE PTPRF PTPRJ PTPRK PTPRM PTPRU PTTG1IP PTTG2 PXDC1 PXDN PXN PYGL PYGO2 PYM1 QSOX1 RAB10 RAB15 RAB27A RAB31 RAB34 RAB35 RAB40C RAB4A RAB8A RAB8B RAC1 RACK1 RAD23B RAD51B RAET1E RAF1 RAI14 RALB RALGAPA2 RALGDS RAMP1 RANBP3 RANBP3L RANBP9 RAP1GAP2 RAP2B RAPGEF1 RAPGEFL1 RARA RARRES1 RASA3 RASSF1 RASSF10 RASSF2 RASSF5 RASSF7 RB1CC1 RBBP8 RBCK1 RBFOX2 RBM38 RBM47 RBPJ RBPMS RCAN1 RCBTB2 RCC2 RCN1 RCSD1 RDH10 RDX REEP3 REL REPIN1 RERE RFC3 RFC5 RFFL RFT1 RFTN1 RFX1 RFX2 RGS1 RGS10 RGS12 RGS3 RHBDD3 RHBDL1 RHEX RHOB RHOBTB2 RHOD RHOF RHOH RHOU RHPN2 RIC1 RILPL2 RIN2 RIN3 RIPK1 RIPK2 RIPOR2 RIPOR3 RMI2 RND3 RNF10 RNF144B RNF145 RNF166 RNF181 RNF19A RNF19B RNF213 RNF217 RNF24 RNPEPL1 ROR2 RPL13 RPL22L1 RPL26 RPL28 RPL8 RPLP1 RPRD2 RPS14 RPS15A RRAS RREB1 RTN4 RTN4RL2 RTP5 RUBCN RUNX1 RUNX2 RUNX3 RXRA S100A10 S100A16 S100A6 S100P S1PR4 SACK1A SACK1B SACK1C SACK1F SACK1G SACK1H SAE1 SAMD13 SAMD4A SARAF SARDH SASH1 SAT1 SBF1 SBNO2 SCARB2 SCCPDH SCHIP1 SCNN1A SCNN1G SDC1 SDC4 SDCBP2 SDCCAG8 SDR42E1 SEC14L1 SEC61G SELENOO SELL SELPLG SEMA3C SEMA3F SEMA4B SEMA4C SEMA4D SEMA5A SEMA7A SEPTIN9 SERINC2 SERINC4 SERINC5 SERP2 SERPINA1 SERPINB6 SERPINE1 SESTD1 SET SETBP1 SETD5 SFPQ SGK1 SGPL1 SGSM3 SH2B3 SH2D3C SH2D4A SH3BGRL3 SH3BP1 SH3BP4 SH3BP5 SH3GL1 SH3PXD2A SH3PXD2B SH3RF1 SH3RF2 SH3TC1 SH3TC2 SHANK2 SHB SHF SHH SHISA5 SHMT2 SHROOM3 SIAH2 SIGIRR SIGLEC15 SIK1 SIN3A SIPA1 SIPA1L2 SIPA1L3 SIRPA SIRPB2 SIX4 SIX5 SKI SKIC8 SKIDA1 SKIL SLA SLC11A2 SLC15A4 SLC16A5 SLC19A2 SLC1A3 SLC1A4 SLC20A1 SLC22A23 SLC25A1 SLC25A10 SLC25A19 SLC25A25 SLC25A28 SLC25A34 SLC25A37 SLC25A45 SLC27A3 SLC28A1 SLC29A1 SLC29A3 SLC2A1 SLC2A12 SLC2A3 SLC2A4RG SLC2A9 SLC30A1 SLC33A2 SLC34A3 SLC35D2 SLC35E1 SLC35F6 SLC35G6 SLC37A2 SLC38A1 SLC38A2 SLC38A4 SLC38A6 SLC39A10 SLC3A2 SLC44A2 SLC44A3 SLC45A3 SLC4A3 SLC4A7 SLC66A2 SLC67A1 SLC6A2 SLC6A6 SLC6A9 SLC71A1 SLC7A5 SLC7A8 SLC9A1 SLC9A4 SLCO3A1 SMAD3 SMAD6 SMAD7 SMAP2 SMARCA2 SMARCD2 SMCO1 SMG7 SMIM14 SMIM19 SMIM29 SMOC1 SMTN SMURF1 SMURF2 SNCG SNN SNTB1 SNTB2 SNX10 SNX13 SNX20 SNX33 SOCS2 SOCS3 SOCS5 SORBS1 SORBS2 SORL1 SOS1 SOWAHC SOX13 SOX4 SOX7 SOX9 SP1 SP3 SP6 SPAG17 SPAG9 SPATS2L SPHK1 SPHK2 SPI1 SPINK1 SPINT1 SPINT2 SPIRE2 SPNS2 SPP2 SPRED2 SPRY4 SPSB1 SPTBN1 SPTSSB SQOR SQSTM1 SRC SRCIN1 SREBF1 SREBF2 SRGAP1 SRGAP3 SRGN SRP14 SRP9 SRRT SRSF3 SS18L1 SSH1 SSPN ST14 ST3GAL1 ST3GAL2 ST3GAL4 ST3GAL5 ST6GALNAC1 ST7L STAMBPL1 STARD13 STARD7 STAT1 STAT3 STAT4 STEAP3 STIM1 STIM2 STIP1 STK10 STK17A STK17B STK24 STK3 STK35 STK38L STK39 STK4 STOML1 STON2 STRA6 STX16 SULF2 SUN1 SUN2 SUPT5H SUSD2 SUSD6 SVIL SYBU SYNE3 SYNJ2 SYNPO SYNPO2 SYPL1 SYTL1 SYTL2 SYTL3 TACC1 TACC2 TACR2 TACSTD2 TAF10 TAF1B TAGAP TALDO1 TAMALIN TANC1 TANGO6 TAX1BP1 TBC1D14 TBC1D22A TBC1D8 TBC1D9 TBCC TBCEL TBL1XR1 TBX1 TBX2 TBX3 TBX6 TCEA1 TCF3 TCF7 TCF7L2 TCIM TCP11 TCP11L1 TEAD1 TENM2 TENT4A TENT5A TENT5B TENT5C TERF2IP TESC TET3 TEX2 TFAP2C TFDP2 TFEB TGFA TGFB2 TGFBI TGFBR1 TGFBR2 TGFBR3 TGIF1 TGM2 TGOLN2 THBD THBS1 THBS2 THEM6 THEMIS2 THRB THSD4 TIAM1 TIAM2 TICAM1 TIGAR TIMCC TIMP4 TINAGL1 TIPARP TJP2 TK2 TKT TLE2 TLE3 TLE6 TLR10 TM2D1 TM4SF1 TM4SF20 TM9SF2 TMBIM1 TMC1 TMC7 TMCO4 TMED10 TMEM120A TMEM121 TMEM123 TMEM129 TMEM139 TMEM154 TMEM165 TMEM200B TMEM204 TMEM229B TMEM259 TMEM268 TMEM278 TMEM43 TMEM45A TMEM45B TMEM51 TMEM63A TMEM64 TMEM92 TMEM94 TMOD3 TMPO TMPRSS4 TMSB4X TMX1 TNC TNF TNFAIP2 TNFAIP3 TNFAIP8 TNFRSF10B TNFRSF11B TNFRSF12A TNFRSF21 TNFRSF25 TNFRSF4 TNFRSF6B TNFRSF8 TNFSF10 TNFSF18 TNIP1 TNK2 TNNI2 TNNT2 TNPO1 TNRC18 TNS1 TNS3 TNS4 TOB1 TOB2 TOLLIP TOMM40 TOX2 TP53INP1 TPCN1 TPCN2 TPD52 TPI1 TPM1 TPRG1 TPRN TPST2 TRAF1 TRAF2 TRAF3 TRAF3IP2 TRAF4 TRAF7 TRAFD1 TRAK1 TRAM2 TRERF1 TRIB1 TRIB2 TRIB3 TRIM11 TRIM16 TRIM25 TRIM27 TRIM29 TRIM31 TRIM32 TRIM33 TRIM47 TRIM55 TRIM7 TRIM8 TRIO TRIOBP TRIP10 TRMT61A TRPV4 TSC22D2 TSC22D3 TSHZ1 TSKU TSPAN1 TSPAN14 TSPAN2 TSSC4 TTC22 TTC39C TTC7B TTLL12 TUBA1C TUBA4B TUBB TUBB2A TUBB6 TUBG2 TXNIP TXNRD1 TYROBP UACA UBAC1 UBAC2 UBALD2 UBASH3B UBE2D3 UBE2H UBE2I UBE2M UBE2R2 UBE2V1 UBR5 UBTD1 UBTF UBXN10 UCP2 UGCG UGT1A6 ULK1 UNC45A UNKL UPK1B UPK3A UPP1 UQCC2 UQCC5 USF1 USF2 USP3 USP34 USP36 UTP11 UVRAG UVSSA UXS1 VANGL1 VANGL2 VARS1 VASN VASP VAV3 VCL VDAC2 VEGFA VEGFC VEZF1 VEZT VGLL3 VGLL4 VIM VIPR1 VOPP1 VPS37B VPS53 VWA8 VXN WAC WASL WBP1 WBP1L WBP2 WDFY2 WDR1 WDR26 WDR38 WDR4 WDR45B WDR74 WDR81 WDR89 WDR90 WEE1 WIPF1 WNK1 WNT10A WNT4 WNT5A WNT7A WNT7B WNT9A WSB1 WTAP WWC1 WWTR1 XBP1 XCR1 XDH XIAP XPO1 XPO6 XPR1 XRCC3 XXYLT1 XYLT1 YAP1 YBX3 YPEL2 YWHAG YWHAQ YWHAZ YY1 ZBED2 ZBTB10 ZBTB16 ZBTB2 ZBTB22 ZBTB25 ZBTB38 ZBTB7A ZBTB7B ZBTB7C ZC3H12A ZC3H7A ZC3H7B ZC3HAV1 ZCCHC2 ZCCHC24 ZDHHC19 ZDHHC20 ZEB2 ZFAND5 ZFHX3 ZFHX4 ZFP36 ZFP36L1 ZFP36L2 ZFPM1 ZFTRAF1 ZFX ZFYVE19 ZHX1 ZIC5 ZMIZ1 ZMYM5 ZMYND11 ZNF212 ZNF213 ZNF219 ZNF267 ZNF276 ZNF281 ZNF296 ZNF319 ZNF341 ZNF385A ZNF395 ZNF398 ZNF41 ZNF423 ZNF436 ZNF462 ZNF486 ZNF488 ZNF516 ZNF552 ZNF562 ZNF580 ZNF592 ZNF608 ZNF626 ZNF648 ZNF696 ZNF703 ZNF704 ZNF710 ZNF750 ZNF764 ZNF846 ZNF860 ZSWIM4 ZSWIM6 ZYX

Column: 41388_2023_2662_MOESM12_ESM.xlsx-Table_S3-Unnamed_10
Caption: on 2887 consensus SEs present in at least 2 of our 24 samples (Table **S3**)  Table S3
Genes (428): ABCB8 ABCC4 ABCC5 ABO ABTB3 ACER2 ACKR3 ACOX3 ACTN1 ADAM12 ADGRF1 ADGRG6 ADORA2B AFAP1 AFAP1L2 AJUBA AKR1B1 AKR1C2 ALDH1L1 ALOX5AP AMIGO2 AMOTL1 ANK3 ANXA3 AOPEP ARAP3 AREG ARHGAP10 ARHGAP23 ARHGAP29 ARHGAP42 ARHGEF28 ARHGEF4 ARID3A ARL14 ARL4C ARMC2 ARMC9 ASAP1 ASAP2 ASTN2 AXIN2 AXL BAMBI BCL11A BCL2L10 BHLHE41 BIN1 BNC1 BSCL2 BST2 BTBD3 C1orf116 C1orf159 C1orf21 C2CD2 CA12 CACNA1D CAMK2N1 CAPN2 CAV1 CAVIN1 CBFA2T2 CCDC142 CCIN CCN5 CCNT2 CD46 CDC25B CDCP1 CDH13 CDH3 CDIN1 CDK14 CDK5R1 CDKN2D CEP250 CERK CHKA CHRDL2 CHST3 CLCN6 CLEC7A CLIP4 CLMN CLMP CNOT12 COBLL1 COL6A1 CORO6 CRIM1 CSF3R CTBP1 CUEDC1 CXXC5 CYB5A CYP3A5 CYP4B1 CYTH4 DAPK1 DCBLD2 DDIT3 DENND2A DENND2B DENND2D DEPDC7 DHRS3 DKK1 DLG4 DLG5 DLX1 DNAJA4 DNAJB13 DNMT3B DPEP2 DPYSL2 DPYSL3 DSE DTX4 DUSP10 DUSP4 EDAR EDN1 EGFR EGLN3 EHD2 ERRFI1 ESS2 EVA1C EVC EXT1 EYA2 FAM110C FAM174B FAM20A FAM20C FAM3B FAM50B FAT1 FEN1 FGD6 FGFR3 FHOD1 FLNB FMNL1 FMNL2 FMNL3 FN1 FOXQ1 FRMD4A FRY FST FSTL4 GABRE GAS6 GASK1B GATA6 GCLC GCNT2 GCNT4 GCOM1 GFOD1 GIGYF1 GLT1D1 GNA12 GPR15LG GPR160 GPR39 GPR87 GRAMD2B HAS3 HEBP2 HIPK2 HMGA2 HNF1B HOXA10 HPCAL1 HS3ST1 HSD17B2 HSF2BP HSPB8 HTR7 HTRA1 IFIT2 IFNE IGF1R IGF2BP2 IGF2BP3 IGFBP3 IL10RA IL20RA IL20RB INO80C INPP4A INPP5A INSC INSIG1 IQCE IRF4 IRF6 IRX3 ITGA3 ITGB8 IVL JRK KCNMA1 KCTD1 KIFC3 KIRREL1 KLF5 KSR1 LAMA3 LAMA4 LAMB1 LAMB3 LATS2 LHX1 LIMCH1 LIPH LPCAT1 LPCAT4 LRP1 MAB21L3 MACC1 MAD1L1 MADD MAFG MAML3 MAP3K1 MAP3K13 MAP7D1 MCF2L MDC1 MDGA1 MECOM MEIS1 MGAT4A MICAL2 MICB MMD MMP7 MN1 MORN1 MRM3 MSI2 MTCL1 MTUS1 MUS81 MVB12B MYBL1 MYO10 MYO18A MYOF NAA10 NARF NECTIN1 NEDD4L NET1 NFIA NLGN2 NOD1 NR2F2 NRP1 NT5DC2 NT5E OAS1 OPN3 OSBPL3 OSMR PAX8 PBX1 PDE10A PDE2A PDE6A PDGFA PDP1 PHLDB1 PHLPP1 PIK3CD PIK3R1 PIK3R3 PLA2G4D PLEKHA7 PLEKHG1 PLEKHO1 PLOD1 PLSCR2 PLXDC1 PLXNA2 PMEPA1 POLR2H PPARG PPFIBP2 PPP1R1B PRCD PRKCE PTHLH PTPRU PXDN QPCT QRICH2 QTGAL RAB15 RALGAPA2 RAMP1 RAPGEFL1 RARRES1 RASA3 RBPMS RCAN1 RFX2 RGS12 RHEX RHOBTB2 RHOU RIPK4 RNF144B RPS19BP1 RUNX2 SACK1A SACK1F SAMD13 SCCPDH SEC14L2 SEMA3F SEMA4D SEPTIN1 SERPINA1 SETBP1 SGPL1 SH2D4A SH3TC1 SHANK2 SHH SHROOM3 SLC19A1 SLC1A3 SLC1A4 SLC2A4RG SLC37A2 SLC43A3 SLC9A2 SMG6 SNX10 SNX31 SORBS2 SOX13 SPHK1 SPI1 SPINK1 SPRY4 SRGAP3 SRRT ST3GAL1 ST3GAL5 STON2 SULF2 SVIL SYNGAP1 SYNPO2 SYT7 TACC2 TAGLN3 TAMM41 TARBP1 TBC1D9 TBX2 TBX3 TENT5C TESC TFAP2A TGFBI TGFBR3 THAP3 THBS1 THRA THRB THSD4 TIPARP TM9SF1 TMEM145 TMEM229B TMEM97 TMPRSS4 TMSB10 TNNT3 TNS1 TNS3 TOX2 TPM1 TRAK1 TRIB2 TRIM29 TRIM31 TRIO TSPAN2 TTC21A TUT1 TWIST2 UBAC2 UNC5B UNK USP40 VANGL2 VEGFC VGF VGLL3 VIM VIPR1 VPS37D VWA1 WHRN WNT5A WNT6 WNT7A WWTR1 XPC ZBTB7C ZDHHC3 ZFHX3 ZIC2 ZNF281 ZNF320 ZNF552 ZNF608 ZNF626 ZNF696 ZNF703
